Gene lists read by software from the paper's tables and supplementary files (Rummagene). Names were converted to human gene symbols, whatever the organism studied; row order is not kept.

Genes (16): DDR2 SPOP MLXIPL STAT6 PKP2 PRKCD NCF1 LAMC2 XPC PRKN MRE11 RFC2 LIMK1 GJC2 PICALM ZBTB16
Column: Supplementaryfile1.pdf-0-Unnamed_0

Genes (16): EIF2AK3 SLC2A3 JAK2 HABP2 DDB2 DLC1 RAD54B TBL2 CCND1 BBS1 FGFR3 TERT MAP3K8 PROC FASLG KMT2D
Column: Supplementaryfile1.pdf-0-Unnamed_3

Genes (36): HSD11B2 TFE3 KMT2D TMEM127 FGFR3 DDR2 PLA2G2A HTT FANCE SLC25A11 GATA4 HNF1A SDHAF2 CUX1 CACNA1C DDB2 NTRK1 RAF1 SEC31A KEAP1 ARL6 NR2F2 DOCK8 GPC4 KIF1B PRKCD GPR35 NFKB2 XPA LRRK2 YES1 NFKB1 CYP21A2 LAMB3 BMI1 SLC67A1
Column: Supplementaryfile1.pdf-1-Unnamed_2; Supplementaryfile1.pdf-2-Unnamed_2

Genes (35): KEAP1 RFC2 RAD54B SLC6A19 PTPN12 FASLG NR2F2 FERMT1 XPA SLC18A3 ERBB2 SCNN1G AXIN2 ANAPC1 TBL2 SETD2 CCND1 ERCC3 RAD51C F10 KCNT1 BCL10 LIMK1 HNF1A PRKG1 FOXE3 COX7B GJC2 SOX18 NOTCH3 SKIC3 LAMB3 DOCK8 TRPV3 FGFR3
Column: Supplementaryfile1.pdf-6-Unnamed_2; Supplementaryfile1.pdf-7-Unnamed_2

Paper: PMC12823822
